Paper: PMC12501097 (part 4 of 5)
Gene lists read by software from the paper's tables and supplementary files (Rummagene). Names were converted to human gene symbols, whatever the organism studied; row order is not kept.

Column: 41540_2025_586_MOESM2_ESM.xlsx-PI3Ki-TAKi-geneSymbol
Genes (1554): SERPINB8, IFITM3, GPER1, PWWP3B, TRIM45, CDH4, DCP1A, GPHA2, PHF20L1, D2HGDH, VEGFA, FOSL1, MBOAT1, IFIT3, GNMT, CPNE2, LYRM9, MANF, KCTD11, EPHA10, APOD, RASGRP1, SKAP1, PHGDH, MAGED2, TRPV1, PAQR8, INTS6, KLHL3, TUFT1, SPRR2F, HPN, SELENOP, SRFBP1, IGDCC4, CACFD1, CREB5, SPAG1, IGF1, TMPRSS2, MGAT3, FOLR3, ZMYND15, TNNI2, PUS10, ANKRD9, ZCCHC7, PSPH, POLR1H, RPS6KL1, DUSP6, ADAMTS17, CLDN11, ARRDC3, RGN, ONECUT2, PRKAB2, APOC3, PIGZ, CHMP4C, BTN3A2, ASPHD2, SGSM2, TMEM94, EYS, PKDCC, OLAH, PLCH2, SMTNL1, PROSER2, SERTAD1, ETV5, ABCA3, H2AC6, LRRC26, IL1RN, PADI1, TBX15, CXCL11, SNAI1, ASNS, RND1, SPDYE5, TRAPPC6A, TFF1, CORO1A, HEPH, LAMA1, KIRREL1, SLC5A9, ITGA5, ETV4, APOL3, AJUBA, SPMIP11, TLR3, RABEPK, FKBP14, CCK, TMCO6, GPR161, TSSK6, MARS1, HMCN2, UPP1, KATNA1, HLA-DOB, PMEPA1, PFDN2, PBXIP1, TRIM63, HSP90B1, CDHR5, TCEAL9, OR10K1, NREP, UPK2, HS3ST3A1, ATF7IP2, FBXL16, CEP70, NT5M, AFDN, OSBPL5, ECM2, GTF3C3, PROM1, FGFR3, SCUBE2, ASF1B, HYCC2, IRAK1BP1, RGL4, SLCO1B3, IDO1, FAM167B, NCKAP5, GPR83, PTN, CCDC146, CCDC78, GTF2H2, PIN4, CEBPG, TCAF2, TMEM132A, ATP8A1, BHLHA15, NIFK, NANOS1, APLP1, S100A4, IL23A, HAPLN3, MMP21, ZNF77, PLAAT4, MYL3, RASL11B, LHPP, MEGF6, ANKRD42, CCDC80, OR5A1, SCX, FGF23, TAPBP, PPP1R15A, OR3A2, HCAR2, ZMYM5, TNFRSF25, ZNF511-PRAP1, USP27X, DDIT3, EFNA1, TFF3, GARNL3, THBS3, TPP1, RASA4B, TMEM267, ORC2, ERN1, MRLN, LONRF2, GPD1, TNFRSF9, ZNF699, GAL3ST2, OR7G2, RUNX2, AKNA, ZG16, AGRN, HCAR3, PSAT1, TCP11L2, PI3, CALML4, FAM229A, NAMPT, NEURL3, MAP3K6, ZBTB21, BMP5, H2BC4, PGAP3, PGF, IFIT1, POLE, VTCN1, PANX2, DYRK4, LIG1, DNAH17, SLC4A4, ANK2, SLC34A3, VGLL1, RBMS2, TNS4, AGR2, IFITM2, SEMA6C, E2F1, CTH, DCST2, CPA4, CHST9, ADCY6, CRIP2, FRMD6, ATF3, CFAP410, TMEM204, STAMBPL1, SPRR2D, APOBEC2, ABCB1, CYP2C8, RECQL4, IGFBP6, ST3GAL6, TMEM190, UGT1A10, MYL5, GOLGA8A, FAM171A2, CTSK, USP17L2, WNK3, CFAP61, ZSCAN12, ACAD11, ZNF598, MYH1, KDM6B, PRR15, KDM7A, RAPGEF4, TRPM4, FKBP7, CASQ1, ACSBG2, FRAS1, UCP3, OLFML3, GSG1, CLCN3, TRIML2, NR4A3, KLHL22, CTSD, NPFF, UNC5CL, CCDC191, ADAMTS9, TBX19, POU5F2, RPP40, SRMS, PELI3, KCNC3, HOXB9, LETM2, SEPSECS, SH3TC2, PIP5KL1, TMEM278, TNC, ZBTB42, MOCOS, E2F2, LCP1, APOA1, ALOXE3, PHF19, C1QTNF12, HSPA9, IKZF2, GPX5, MPP1, SIGLEC6, LARGE1, TRIM25, TRIM15, H3C14, SMIM24, GPR19, CXCL14, ZNF81, VDR, DNAH5, COL18A1, MFSD2A, LAMB1, CHST7, SEMA3C, APOE, PDLIM5, SHFL, C1QTNF6, SMAP2, R3HDML, SLC26A8, ANO8, PAQR6, WDR90, SEZ6L2, AKAP4, SHMT2, EFNB3, OGDHL, FAM234A, GNG7, PDZK1, C5, PSG11, ARC, APOL6, SYCE1, SUMF1, LY6G6C, SLAMF7, ITGA2, PLA2R1, ARVCF, ATP13A5, PHLDB2, MXD3, ACSM1, CYP4F2, HGFAC, UPK3BL1, YARS1, ZNF80, ALPG, RGS8, ADIRF, PSG2, GNAZ, JPT1, C2orf92, ALPK2, MRGPRX1, GAS6, GDAP1L1, LGR5, SOCS3, MYL2, E2F8, S100A10, PTP4A3, STMN3, SSH3, TNNT2, CECR2, MBNL2, MOV10L1, SH2D3C, RCAN1, FLOT2, CTXN1, ALDH1L2, KMO, LOXL2, TSC22D2, CYP1A1, NECAP1, ITLN1, LYPD6B, ATP8A2, ANO7, KCNH3, UNC5B, ADAMTS14, P2RY2, SYCP3, FMNL3, LRP2, LAMA5, TSEN34, MSI2, ARHGAP27, PARP10, H2BC9, FADS1, SH2B3, MARCHF3, LYPD1, SMPX, DDR2, BCAS1, SH3BGRL, ASB1, FCGRT, LENG1, S100P, LMTK1, EGR1, IKBIP, CCSER1, RHOBTB2, FEN1, IGIP, MAPK8IP2, RAB40A, EPOR, RUFY1, SSC5D, RSL24D1, POLR3D, ICAM5, DENND6B, MUCL3, ARHGEF10, UBA7, MATN1, MAPK3, MANEAL, ITGA7, DUOX2, LYL1, PRSS35, CSMD2, SACK1A, MFAP2, GDAP2, SLC2A1, ANXA6, LRRN4, TSEN15, CSPG5, GPR137C, MCAM, HEY1, KRT14, GGT7, STRC, CALHM1, CABP4, CXCL5, RSPH1, NR2F1, CMKLR2, PNPT1, ZNF711, ZC3H12B, S100A9, KCNIP4, VWA5A, HRH1, GRPEL2, TEX101, IFITM1, ACCS, SLC7A1, TMEM268, PRPH, CAV1, TBC1D9, PSG9, FZD4, NFKB2, FOXA1, CA3, DLL1, SDCCAG8, SHF, SLC15A3, OVGP1, CD47, CHAD, AP3B2, VWA7, KIF12, TXNIP, UBAP1L, KIAA0319, PYROXD1, ZNF671, ALPI, DMBT1, MEX3B, PTGES, PDZK1IP1, MME, PALM2AKAP2, CLIC5, SEC31B, LIPC, EXOC3L4, TFR2, TP53I11, FXYD3, FN1, PDXP, DIPK2A, CPA2, DRC12, ADRB1, MEIS2, MBOAT7, ARSA, CCNK, GEM, REN, HLA-DMA, TJP3, ZC3HAV1, ETFRF1, EIF5, HBEGF, PRRT2, RBCK1, VSNL1, SLC9A4, DZIP1L, DMGDH, CDH11, CHAC1, NUFIP1, ZDHHC14, FAT2, C1QTNF1, DUSP1, ARHGAP24, INHBC, SH2B1, KLK14, BTN3A3, IFNL1, CBX7, SLC25A4, KANK3, LRP1, ENTPD2, CEBPD, CCL5, RSL1D1, TAS1R3, TTLL3, PRSS1, MCC, RHPN1, MYH13, SOX21, USP53, ASB16, N4BP2L1, EIF4EBP1, BST2, ERCC4, NFE2L2, IL16, PAPLN, RFLNA, CYP2W1, DHFR, PSG4, ENOX1, AHR, PRKCG, IFNL2, TSPOAP1, IFI6, SCN4A, ATF6B, ALX3, FAM241A, GPT2, DDX60, IL17RE, KCNJ13, PCDHGB7, TARBP1, SSC4D, NTMT2, SUSD2, LAT2, PLK3, IZUMO1, SPATA9, NPM3, MXRA8, FLG2, CYP2E1, EBF4, FANK1, NPY4R, KLF9, CLYBL, MYO15B, XPOT, ZNF48, SLC2A12, ABCG2, EGR3, PSG8, CYTH4, PCDHGA9, MAP1LC3B2, SYTL3, MLXIPL, PLEKHD1, BCAT1, TIAM1, C2orf72, HCST, GPAT3, SORBS2, BAHCC1, GPATCH4, GYG1, HKDC1, ANKRD1, GPR119, GRAMD1B, FCGBP, ZFTA, BOD1, SLITRK5, ORAI2, ACTR3C, CFAP57, CERCAM, MROH8, DMPK, HLA-DQB1, LYZ, ZNF862, FZD2, TMC4, MKNK2, LTC4S, COLEC12, GXYLT2, L3HYPDH, TRIM67, ARB2A, HSD17B2, MIA2, PHLDA1, ZFP36L2, SULT1A4, FLNC, MELTF, ZSCAN18, CDK3, PGGHG, CST4, GRB10, FAM86B1, ANKDD1B, KLF6, ATF5, KRT17, NAIP, NETO2, ARHGAP11A, MARCHF10, TRPM5, CAPS, NBPF10, MUS81, SDC3, ARRDC4, PPP1R14D, COL4A5, TICRR, TMEM82, ALS2CL, SERPING1, RP9, COLEC10, ZNF674, GRIP2, XBP1, BHLHE40, TNFRSF10B, DUSP14, CP, SPSB1, KLK8, PRICKLE4, RIGI, PAGE4, ST3GAL4, NDRG1, PSMB8, ANO1, TMEM163, TSPAN1, OAS2, GM2A, IFI35, ENGASE, IDH2, DACT1, ABCA10, FMOD, HSPG2, ARHGEF2, RBP2, GNRH2, RNF213, STARD9, MIMS2, SRGAP2B, RHBDD1, TARS1, LCN12, APOL1, VXN, RHOBTB1, NOS2, DEGS2, PLEKHB1, TTN, TXNRD3, OTOG, TSC22D3, ANXA8L1, ATG4A, FRZB, FOS, POMT1, MEIS3, TMEM143, UPK3B, INPP1, SLC25A12, CXCL9, ASIC3, GAA, ITPRIP, TXK, ACTN2, ZNF697, VAMP4, LARS1, NLGN2, AIF1L, ZBTB7C, CDKN1C, ZNF571, KCNN2, GRHL1, GPR50, KLF4, H2AC13, TNFSF13, HSD3B1, GDPD3, GPRIN2, HSPA1L, SLC5A12, MMP1, GDF15, CMPK2, MGST3, LURAP1L, PSG7, SACK1E, H2BC11, ACSBG1, ODAM, BICDL1, RASSF4, GCNT4, ISX, CPLANE2, MMP25, SHC2, TAS2R1, HERC5, ENPP7, GBP5, GARS1, SLC31A2, SEMA3F, IL18, RASL11A, SOWAHC, DDIT4, USP3, PER2, SNN, MYH8, C1R, PPM1H, FRMD4B, MTURN, STPG3, HOXB8, GARIN1A, ALKBH8, RRP12, TUBE1, NBPF19, ADAM8, ANGPT2, JAG2, NBEAL2, PRKG2, EXOSC8, BCO1, FHDC1, DHRS12, GNG13, GLIPR1, SLC22A1, WDR81, POLR3G, CDH15, VRTN, MARVELD1, DYNLT4, MICA, IFNE, GALC, LRRC3, RNASET2, CALCOCO2, TNNI1, MON1A, DRC2, CFI, DNAJC28, BTN1A1, USP13, CTTNBP2, ALDH3B1, ATP13A4, NFKBIB, HS3ST1, HS3ST3B1, IFI27L2, ICAM4, KLK5, MTMR8, CAMK2N2, FSCN1, SLC67A1, RASIP1, FAM111B, PTPRH, KRT16, USH1C, ANG, PLAC9, MMP23B, GIGYF1, IL20RB, GGTLC3, PJVK, PLA2G4A, CCSER2, ZFAND2A, MALL, LRATD2, POLR3C, ATP8B2, LDLRAD2, CLIP3, LENG8, AKR1C2, PYCR1, NPIPB11, U2AF1L4, THEM6, COL5A3, GFOD1, TTLL11, DISC1, KBTBD8, CTSH, WTIP, CCDC86, CTSO, SLC6A9, AQP7, C6orf141, SLC1A4, STC2, MAFF, UNC93A, SLCO2A1, GGT1, H1-0, COL27A1, ZNF236, CRELD2, PVR, ALKBH3, MSS51, GSDMB, GRN, MARCO, SYTL2, ZMYND10, GPR153, CCT6B, NR1D1, TIMP2, GLDC, BGLAP, ANO9, TMEM150B, ZNF395, TBC1D10C, MATN2, SH2B2, EGR2, SPTB, CRELD1, PSG3, NIPSNAP3B, ASPRV1, CXCL8, CLDN2, TMTC4, PLEKHA4, CYP4F8, CEACAM1, FLG, SPPL2B, BBX, RCHY1, FUT1, AKNAD1, SPX, LRRC45, FAM151A, SHC3, TMEM178A, ADPRM, PIWIL4, SLC1A5, SYCP2, HGSNAT, CLIP4, ZNF280C, IFI44, AMOT, GLRX2, CYP4X1, PRR36, MTHFD1L, TMPRSS5, NPIPB8, SLC22A14, MID1IP1, FOLR1, SERPIND1, INHBE, MYB, GABRG2, SLC19A3, PMAIP1, OASL, ZXDB, SFTA2, MYH4, FOSB, RAB11FIP3, CCN5, CNTNAP2, APBB1IP, SERPINA3, CXCL10, TXNRD1, RAB11FIP2, PSMB9, PRAP1, MYCN, ACHE, SCARF2, EIF2S2, MAN1C1, LRGUK, RRBP1, SKA1, DNMT3L, TCEA3, MYO1A, IER2, LYG2, USP30, LTBP2, CD101, SEMA5A, ICOSLG, BANF2, LRFN1, HCN3, IRF2, FAM184B, SAMD9, C1orf167, GADD45A, KCNA10, KLHDC7A, RIOK3, UBASH3B, METTL4, TAC3, PMEL, SH2D2A, HIVEP2, CX3CL1, PCDHB10, RIMS3, AIF1, PDE6A, MICALL2, ATP6V1B1, ELL3, MDK, COL6A3, NUPR1, NECTIN3, ZACN, EFNA2, MUC1, SLC43A1, TMEM255B, SPRR2A, IDUA, CHRNA9, ABCA5, PDIA4, CEBPB, OSBPL7, TSPAN8, SLC7A8, PRG4, MTSS1, HSPB6, C1QTNF3, ETS1, PALM3, CHD5, ITLN2, SHROOM1, P4HA3, SH2D3A, DMRTA1, CLDN19, LTBP1, CCDC59, LIME1, CPNE7, ZNF569, GFPT2, SLC22A15, SPRR1A, GNRH1, FSCN2, GFPT1, C21orf58, RYR2, RPS6KA5, IER3, PSG6, BNIP1, PER1, FN3K, RASA4, SPATA17, RBM41, DCUN1D5, PCDHB4, MTMR2, CCDC141, PLXNA4, HK2, ATP1A3, FKTN, RAPGEF5, CARS1, EIF1, JDP2, RGL3, UTP15, IDS, SYTL5, LYPD2, MAPK8IP1, HSPA2, AP1AR, CNFN, NR5A1, MUC20, RCN3, VWF, CPS1, TTC6, MT-CO1, STPG1, NLRP12, CCNG2, PGS1, PLA2G6, FER, NEFL, PRKCE, RARRES2, ROM1, BTD, CXCR2, TIPARP, DES, WARS1, PRODH, YPEL1, CSTA, PRSS2, SHANK3, AQP5, KRTAP2-3, SEMA4G, KCNN1, RHAG, NEB, LPCAT1, IFI27, DLX2, TIMM9, GALNS, CRB2, MCTP1, EFR3B, HAX1, SPTLC3, GLB1L2, EFNA5, XKRX, GCNT3, TULP2, DNAH8, GPAT2, SHH, CNTN5, IQSEC3, EEIG2, CD300LF, NR3C2, MYRFL, IL1A, GGT6, DRP2, BEST1, IGF2, KIF7, TNFRSF13C, NHSL1, RASGRP3, LMF1, GTF2H2C, CCNB3, PLEKHH1, PON2, MAPK11, SQLE, MVP, PSG1, FOXD2, GPR135, SSTR1, NKAIN4, CCNB1IP1, WDR97, JMJD7-PLA2G4B, EPHA2, SLC16A8, SPRY4, S100A3, TAPBPL, SLC38A2, FGFBP1, ANKUB1, SLC17A5, NHERF4, SLC38A1, HTRA3, BORCS8-MEF2B, HOXB2, ARHGAP9, RETREG1, MAP2, MNMIP1, SERPINB2, REG1A, GBP1, SARS1, AKTIP, CCDC183, PTCD2, MMP2, MYOM1, SLFN5, VSIG2, TNNC1, PASK, MATCAP1, CGB7, IFRD1, CCDC50, VTN, TREH, ATP2A3, SLC7A5, SHANK2, TRAPPC6B, EFCAB8, SBSPON, NBPF20, TCAF1, TIMM44, HSPA8, ABCA2, PLA2G2A, IFNL3, DENND4A, RIOK1, LAG3, CROCC, GSDME, ADAMTS13, ANGPTL7, ZC3H6, GTPBP4, RNASE4, HSPA13, PQBP1, SLC25A29, HLA-F, CA14, SMIM22, ZDHHC1, SLC7A11, TBC1D3B, TMEM156, KATNB1, NARS1, SLC8A2, EXTL1, STK40, BPHL, CSPG4, VAV1, SH3BGR, ARHGEF19, PITPNM3, JCHAIN, ITGAX, NOXA1, AMIGO2, SLC3A2, CLU, DACT2, FRMD5, THAP2, SEC16B, FADS2, LGALS2, AKAP12, NTM, SNED1, PGC, POU5F1, TP73, ABCC3, TTC39B, EPRS1, SCN9A, SLC25A40, NPC2, FGG, MXD1, PTPN12, DDX21, C12orf60, CSRNP1, MEF2B, GET1-SH3BGR, GALNT9, LRG1, PDGFRL, H2AC17, SESN2, CKB, PCED1B, MOGAT2, NNMT, KRT6A, RIMKLB, HSF4, SCFD2, PFKFB2, TSPO2, SPIRE2, TAF1A, EVL, S1PR3, CCPG1, IARS1, COL7A1, PPM1M, COLGALT2, XKR9, TRPM6, DESI1, SYNE2, PRR19, PCK2, CCDC180, NFATC1, SLC44A3, POLN, SYNGR4, SH3PXD2B, CFB, CD83, ALPP, NPFFR1, KIF26A, ELL2, ZNF391, CASTOR2, CEP85L, LRRC20, RTN4R, FRMPD2, PNPLA6, LMNTD2, GADD45B, PREX2, C10orf95, DEPTOR, CLRN3, RNF144B, ECHDC2, ARHGEF40, DUSP8, QRICH2, CFAP263, PTGS2, CRIP1, CYP4B1, RIPOR2, ZNF608, DHX58, SYNGAP1, MAPK12, GRIN1, RAPGEF3, C1GALT1C1, PLP1, BCAM, FHL3, RBP5, H2BC8, COX10, C1QL1, SARDH, KRT13, TUBA1A, EDNRB, GOLGA8N, SPP1, ERRFI1, NBPF9, FEZF1, PNPLA1, NOCT, FXYD6, SCART1, PAWR, PRDM6, GLIPR2, ARL4D, POU6F1, NFIL3, SCYL2, ESPN, CALHM5, SMOX, PLXNB1, MTHFD2, RNF41, ZRSR2, ZNF460, ARID5B, TNFSF10, PLB1, BRME1, CDKN2C, SRCIN1, INTS12, LBH, HERPUD1, IL21R, RNF25, CARD16, RGS16, KCNQ1, RHOB, CBX4, AMDHD2, ABHD16A, BNIP5, B3GALT4, SPMIP1, FGF21, ZCCHC24, NDUFAF4, SERPINE1, ZFAND1, HSPA1A, ATG16L2, PHYH, SLC16A4, PSG5, CCDC85A, HSPA1B, ZBTB32, S100A2, MAOA, SAMD10, HOXB7, NEDD9, OSBPL6, FOXP2, CFAP44, CCDC88A, LCA5, BTN3A1, LGALS3BP, AOC1, CPNE4, MAP1LC3B, CPEB1, ALOX5, LAMB2, ATAD3C, DAAM2, POLR2M, TDRD9, CBX2, PRR15L, JUNB, EID3, NLRP7, CDC42EP1, NRCAM, NTN4, USP44, PTGER1, MAK16, CTRL, ARHGEF17, TMEM50B, H3C10, SEC14L5, TELO2, BLTP3A, NRBP2, SKIL, IFIH1, PLD2, EFEMP2, SLC27A3, ANKRD36C, CPT1B, GOT1, TRIB3, PAPSS2, NDRG4, ARHGAP33, TLR6, BPIFB1, CPEB4, SPINK5, RASD1, GTPBP2, IHH, MSMB, AARS1, CMTM1, GTPBP10, KLK11, PLRG1, ALDH1A1, ZCCHC8, MICAL2, C1orf216, F10, CDKN2B, YPEL3, KLHL5, LIAS, MED27, ZNF593, DNAH1, PCDHB12, KLK1, MX2, ITGB2, NPAS1, KIF21B, GPSM3, KLF10, ABTB1, NEU4, MSLN, ODAD4, APELA, ZNF114, ADM2, ZNF821, OLFML1, LIPG, NEK1, FAM24B, EPHB2, CCDC174, LRP3, GSTM4, HRC, KIFC2, PTPN13
